Paper: PMC7168601
Gene lists read by software from the paper's tables and supplementary files (Rummagene). Names were converted to human gene symbols, whatever the organism studied; row order is not kept.

Column: ja0c00985.nxml--precatalyst
Caption: to the same one pot procedure, precatalysts C4, C4a, C5, and C6 were prepared (**Table 1**)  Catalyst Test for the Enantioselective Hydrogenation of IsocoumarinsaC1C2C3C4C5C6C4a
Genes (5): C2, C3, C4A, C5, C6
